Paper: PMC3723527
Source: Rummagene, which extracts columns of genes from supplementary tables. Genes are given as human symbols even where the study used another organism, and not in the table's order.

Column: 1471-2164-14-478-S9.xlsx-Hs_Exon_S3_vs_S2_p5_average-spl-Ensembl
Caption: within only one hour following disconnection of the stimulus (Figure 2Di and Additional file **9**)  Additional file 9: Table S9Alternatively spliced genes detected by splicing-index exon level analysis of the in-house advanced PD patients cohort post-DBS ON-Stim as compared to one hour off stimulation state (following 1 hour of cessation of the electrical stimulator: OFF-Stim)  Click here for file
Genes (195): G3BP2 KIR2DL3 DDX24 TMX1 SLC12A5 SLC35D4 TTN DPH5 ZNF501 TNRC18 AMZ1 CDNF ARHGEF10 MAP3K7CL KLF8 RNASEH2B RYR3 CCDC91 SPPL3 CORIN CAMK2D FLACC1 CPOX ANKRD34B CLPB PRR4 UBE2Z CBFA2T3 ADCY4 TPRG1 AASS SLC47A1 SEC23IP TAS1R1 SIK3 IL1R2 NBEA HGF CARNMT1 ZDHHC13 REXO2 NOX1 ADH5 FOXRED1 ZNF81 TFB1M ALPL GCNA SETBP1 EYA3 SEC24D MTMR9 CA1 AUTS2 PCMTD2 RPL27A TRAPPC13 FYCO1 RPS6KB2 MGAT5 PON2 FAF1 TNIP3 NBPF1 GRAP2 SLC35B3 TRMT11 NT5DC1 TASOR2 SOD1 RIOX2 DST RPE PHC1 MTFR2 SLC38A6 ZNF202 UBAP2L IFIT5 TMEM67 CDC6 TIMELESS PPFIBP1 VTI1A HLCS MRPL9 USP13 PLEKHA4 UBXN2A TTLL11 NLRP1 TRA2B CAPS2 FANCI WDR59 YWHAZ AGPS RCBTB1 ALG3 IMPA1 NDEL1 CELF2 ZNF451 CRIPT CLEC2D RARA DDX10 TRPM8 DDX55 EXOC4 CSE1L TP53I11 BFSP1 CD2 GHRH ZNF280C MTHFD1 GZMK C3orf52 CHRAC1 CCZ1B SEC16A TBC1D32 ATF6 ZNF75D PMPCB PTK2B GRAMD2B MACROD2 EOGT PEX5L UBR7 PTPRO SRRM3 DNHD1 VPS50 C5 AKT3 PAICS KIF1B SLC9B1 TAF1D BUB1 AURKA SLAIN1 DGCR8 SYCP2 PLA2G4C TTC21A SUV39H2 SPATA3 COL21A1 WASHC5 PIGN BACH2 FGFR1 NLRP11 EFCAB7 PAQR3 ERI2 COG7 CEP135 ANKRD35 FCHO2 CCDC66 FEZ2 CD36 SPTLC3 BZW2 DEDD ADAMTS1 ANKRD26 CSMD3 BAG1 PYGM MRRF PDE7B DMPK ANAPC5 DAZAP1 DPY19L2 PFDN6 DTNBP1 MICALL1 SARDH RASA1 OSCP1 GSDMB LRRC74A MS4A1 GCNT2 RGS3 KMO TRABD2A CFH

Column: 1471-2164-14-478-S9.xlsx-Hs_Exon_S3_vs_S2_p5_average-spl-symbol
Genes (195): BZW2 TTLL11 ZNF81 FYCO1 AUTS2 ZNF501 TPRG1 TAF1D RPL27A ZNF280C IL1R2 CAPS2 AURKA SIK3 SLC47A1 DNHD1 BACH2 TNIP3 TNRC18 AKT3 NLRP1 PYGM EYA3 PPFIBP1 G3BP2 BFSP1 NLRP11 NOX1 ANKRD35 GZMK SLAIN1 C3orf52 NDEL1 TP53I11 SLC38A6 TIMELESS TRA2B UBR7 TASOR2 CSE1L SEC23IP HLCS CFH VTI1A MRPL9 MACROD2 NBEA PLEKHA4 USP13 UBE2Z BAG1 MS4A1 CLPB TTC21A CD2 LRRC74A FGFR1 FAF1 PAICS MAP3K7CL CCDC91 CDNF KMO MTFR2 NT5DC1 DDX55 FCHO2 RASA1 EFCAB7 UBAP2L PON2 CEP135 COG7 DMPK MGAT5 PEX5L CBFA2T3 ZNF75D SOD1 UBXN2A CORIN TTN PIGN CHRAC1 SRRM3 HGF RGS3 SPTLC3 TAS1R1 GHRH TMEM67 SETBP1 TBC1D32 ARHGEF10 PHC1 TRABD2A PRR4 DDX24 DDX10 CELF2 CLEC2D EXOC4 PMPCB TMX1 TRMT11 ANAPC5 SLC12A5 ADCY4 SLC35B3 CD36 SEC24D CARNMT1 GCNT2 CDC6 ADH5 SLC9B1 IMPA1 PFDN6 PDE7B CPOX SARDH ALPL ATF6 DAZAP1 BUB1 EOGT DTNBP1 KIR2DL3 GRAP2 FOXRED1 VPS50 C5 CRIPT FEZ2 ANKRD34B KLF8 ZDHHC13 DPY19L2 GSDMB WDR59 TCEAL6 MRRF ZNF451 DPH5 GRAMD2B FANCI KIF1B TRPM8 RNASEH2B SPATA3 WASHC5 FLACC1 SUV39H2 ZNF202 DGCR8 AGPS SLC35D4 PTPRO ERI2 RIOX2 CCDC66 AMZ1 ALG3 OSCP1 IFIT5 AASS TRAPPC13 RPE CCZ1B ADAMTS1 REXO2 SEC16A TFB1M SYCP2 MICALL1 GOLGA6L6 PCMTD2 RPS6KB2 RCBTB1 MTHFD1 RARA GCNA PLA2G4C DEDD YWHAZ CSMD3 RYR3 DST PTK2B CA1 PAQR3 ANKRD26 MTMR9 COL21A1 CAMK2D

Column: 1471-2164-14-478-S9.xlsx-p05_NMD-Ensembl
Genes (112): TMEM67 UBR7 HLCS CEP135 CARNMT1 TRAPPC13 RIOX2 REXO2 C5 SEC23IP SEC16A BFSP1 PTPRO NBEA GCNA SLC35B3 WASHC5 RPL27A SPTLC3 DGCR8 SRRM3 UBAP2L ARHGEF10 ZNF75D TNRC18 AUTS2 ZNF81 SLC35D4 USP13 MTMR9 CRIPT BUB1 CA1 ANKRD34B C3orf52 MACROD2 G3BP2 ALG3 PHC1 KLF8 WDR59 CCDC91 FANCI MRRF TIMELESS DAZAP1 SETBP1 ZNF501 ANKRD26 MTFR2 FEZ2 PLEKHA4 CFH SYCP2 TTLL11 EOGT CSMD3 DNHD1 UBXN2A COG7 PFDN6 PYGM DDX24 SUV39H2 FOXRED1 OSCP1 SARDH FGFR1 PAQR3 CORIN NBPF1 TRPM8 YWHAZ CD36 DDX10 COL21A1 RPS6KB2 PCMTD2 PEX5L CAPS2 TTC21A DPY19L2 SLC47A1 GSDMB FLACC1 TNIP3 HGF ERI2 ADH5 CDNF TFB1M ZNF280C CPOX NLRP11 CSE1L GZMK TASOR2 BAG1 RYR3 MAP3K7CL CLPB PIGN MGAT5 CDC6 GCNT2 PPFIBP1 ZNF451 MTHFD1 ADCY4 SLC12A5 EYA3 IMPA1

Column: 1471-2164-14-478-S9.xlsx-p05_NMD-symbol
Genes (111): G3BP2 EOGT ZNF280C PIGN DAZAP1 TRPM8 CDNF DDX24 TTC21A MTFR2 CEP135 ADCY4 MTMR9 BUB1 PPFIBP1 PYGM GCNT2 GCNA DDX10 SPTLC3 ANKRD26 SYCP2 ZNF75D RPL27A GSDMB ALG3 CCDC91 MGAT5 DNHD1 BFSP1 HGF BAG1 OSCP1 FEZ2 WDR59 YWHAZ NBEA DPY19L2 C5 DGCR8 SLC35D4 NLRP11 UBXN2A HLCS FLACC1 PTPRO TFB1M TASOR2 PAQR3 CPOX PCMTD2 PFDN6 REXO2 KLF8 CAPS2 FANCI COL21A1 SEC16A ERI2 SETBP1 FOXRED1 MACROD2 CFH IMPA1 SEC23IP ZNF501 PHC1 SARDH TIMELESS UBR7 PEX5L SLC12A5 RYR3 GZMK SLC47A1 ADH5 EYA3 CARNMT1 CLPB TNIP3 CRIPT CSE1L SUV39H2 CORIN CA1 SLC35B3 RIOX2 CSMD3 MAP3K7CL USP13 TTLL11 TNRC18 TMEM67 RPS6KB2 COG7 MTHFD1 C3orf52 WASHC5 PLEKHA4 ANKRD34B UBAP2L AUTS2 CDC6 MRRF FGFR1 CD36 TRAPPC13 ZNF451 ZNF81 ARHGEF10 SRRM3

Column: 1471-2164-14-478-S3.xlsx-Sheet1-Ensembl
Caption: was extracted (purified leukocytes as compared to the total variety of blood cells). Overall, **3**  Additional file 3: Table S3Alternatively spliced genes detected by splicing-index exon level analysis of the in-house advanced PD patients and HC cohort  Click here for file
Genes (249): FAIM ABCA13 PIWIL3 RINT1 NDUFS3 COA6 DNASE1L3 TNIK QPCT CHST11 ADD1 VPS37A ZBTB24 ANKRA2 CDKL5 ARHGAP11A EPB41L5 STAMBPL1 ZNF770 TMEM116 TBC1D5 GFM1 GIN1 CMIP ZCCHC4 MCTP1 THYN1 PPAT GTPBP8 EIF2AK3 ARFIP2 RAD23B CCZ1B CSPP1 NQO2 TOPBP1 TMEM51 MTCL1 WFS1 TNS1 GIT1 PIN4 EXOSC10 TTN BCL11A CLIP4 TOMM70 OPRM1 SMARCE1 FKBP1A BRD10 NARS1 PKP4 AP1S2 MYCBPAP ARL17B UTY SOX6 ZDHHC23 DNAH10 SMYD2 KDM7A KIF14 PKIB PTPN2 ATP11B ZNF69 SKIL USP45 ASNS CAT CA1 TSLIG1 SLC6A8 PIK3C2G IL12RB2 LMNB1 PEX5L HMGCS1 MYBBP1A BBS2 MCM3AP TMEM121B BIRC6 CRYZ PSAT1 IL33R CACNA1E HDHD5 LAT2 HNRNPH1 PMS2 IFT46 LRRC8C MAST4 DLGAP5 UTP4 CEBPZOS TRIM49B ANOS1 MSTO1 BDH1 ZNF277 EXOSC1 CD6 RNF220 NEK3 SH3YL1 ALPK1 RAD17 WWC1 EPHA1 MAP4K3 SLC38A6 KMT2C SRRT SAP30L CACNA1C BSCL2 CLCN3 USO1 UPF3A SLC35D2 ATAD2B NEFM RTN4 LGALS8 ACADM BTNL8 WDR77 CLASP1 GARIN1A UGGT2 RPE FRA10AC1 MAP3K12 GTF2H2 PEX14 DROSHA AHCYL2 COLGALT2 IBTK GPR160 LYAR PRDM9 ANXA3 RUFY2 DNAJB9 RASSF3 INTS6L TMEM70 BANF1 ANTXR2 ABCB4 PLOD2 ZNF257 HEPH E2F5 BET1 IDNK DNA2 ABRACL ZC3H12C MED23 IRF5 COL6A6 ZW10 JCHAIN BCR CMC1 SUMO1 RPA3 TMEM106B CAST EPB41L4A SLC22A4 ABCF3 COX17 VEPH1 C2orf92 EVI5 C19orf12 DPY19L2 HECTD2 PRDX3 EEF1E1 SLC13A4 TPRKB NEDD4L RASIP1 ZNF439 ITGB3BP TMC8 PDSS2 PTP4A2 PPIL4 MYLK2 DNAH14 CCNC SUMF1 LYPD6B MIX23 NOLC1 ICA1 KIZ FMNL2 ULK4 MRPL43 ENAH ZNF765 CENPK ZFP82 C22orf23 TKTL1 RIDA MUC3A C21orf58 METTL3 ACER3 PARP1 FBXO9 PDE3A DMTF1 GOLPH3 CCSER1 NIPAL2 TAF1A AMN1 PTGES3 PPP2CB GIMAP5 RMDN2 CDC20 ICE1 MEX3D DRC9 NIPA2 TRAF5 CCDC191 NEXN DSCC1 RMDN1 DCUN1D2 G6PD CACYBP IARS2 ODR4 PDCD10 CORIN

Column: 1471-2164-14-478-S3.xlsx-Sheet1-symbol
Genes (246): DNAH10 ZNF257 NARS1 SKIL PEX14 TMEM116 PDCD10 ZNF765 RMDN2 USP45 MED23 HDHD5 PPAT ANTXR2 NIPAL2 ICA1 MCTP1 USO1 ICE1 ZDHHC23 ARL17B E2F5 CLCN3 SUMO1 MEX3D PRDX3 MYLK2 ASNS RINT1 PKP4 PSAT1 KIZ TMEM121B HEPH ABCB4 DRC9 GOLPH3 MCM3AP PPIL4 COLGALT2 PARP1 ATAD2B HECTD2 GIN1 WDR77 PKIB CACNA1C PTPN2 LMNB1 TNIK C19orf12 TMEM106B CCNC MTCL1 ZNF277 COL6A6 TAF1A KDM7A ABCA13 NEXN CSPP1 VPS37A PMS2 PIK3C2G MSTO1 LYAR SLC35D2 EVI5 GIT1 IRF5 COA6 TMC8 CACNA1E PIWIL3 MRPL43 CLIP4 NQO2 GOLGA6L10 AHCYL2 MYCBPAP EXOSC1 METTL3 MAP4K3 DPY19L2 GPR160 PRDM9 CDC20 GIMAP5 RASIP1 FMNL2 CENPK ZFP82 EPHA1 TPRKB EXOSC10 SLC38A6 RUFY2 CCZ1B ENAH FBXO9 TTN PDSS2 ULK4 PEX5L DLGAP5 CCDC191 TOMM70 BBS2 LGALS8 ADD1 SUMF1 RNF220 ACER3 MAP3K12 BCL11A WWC1 UTP4 SAP30L HMGCS1 EIF2AK3 ZNF770 CHST11 PTP4A2 NEK3 PIN4 MIX23 SMYD2 TSLIG1 ACADM QPCT ZNF69 KIF14 JCHAIN SLC13A4 SH3YL1 STAMBPL1 ANXA3 TOPBP1 RTN4 NDUFS3 EPB41L4A VEPH1 FRA10AC1 CD6 TNS1 ATP11B TKTL1 TBC1D5 GARIN1A TMEM51 DMTF1 BCR CA1 C21orf58 GFM1 RAD17 OPRM1 CMC1 ABRACL TRAF5 DNA2 TMEM70 IFT46 GTF2H2 SLC22A4 IARS2 EEF1E1 CORIN UTY BTNL8 EPB41L5 IL12RB2 RIDA ZC3H12C IBTK RASSF3 ZNF439 FKBP1A ZBTB24 RPE CAT SOX6 SMARCE1 NOLC1 THYN1 ALPK1 ARHGAP11A CDKL5 ZCCHC4 PTGES3 UGGT2 PDE3A RPA3 NIPA2 BET1 LRRC8C BIRC6 MAST4 PPP2CB INTS6L NEFM GTPBP8 COX17 CACYBP IDNK FAIM DNAJB9 AP1S2 DROSHA KMT2C WFS1 ABCF3 HNRNPH1 RAD23B RMDN1 CAST DNASE1L3 LAT2 MYBBP1A C22orf23 SRRT AMN1 IL33R G6PD ODR4 DCUN1D2 ANOS1 CCSER1 ZW10 DSCC1 PLOD2 NEDD4L BSCL2 MUC3A LYPD6B ANKRA2 BDH1 CRYZ ARFIP2 BRD10 SLC6A8 DNAH14 CLASP1 ITGB3BP BANF1 UPF3A

Column: 1471-2164-14-478-S5.xlsx-Hs_Exon_S1_vs_HC_p5_average-FIR-Ensembl
Caption: This analysis yielded 167 AS events that occurred in 120 genes overall (Additional file **5**)  Additional file 5: Table S5Alternatively spliced genes detected by robust isoform finding analysis (FIRMA) of the exon microarray data of the in-house advanced PD patients and HC  Click here for file
Genes (127): TESK2 GLRX3 PLCB1 ATG2A RHEB GPATCH2 GGA1 GNPAT HAGH NUBPL ATP2C2 HELQ ZNF257 TRAF3IP3 PTPRS OGFOD3 ACACB RUSF1 C1orf174 ANKRD36C CARD10 ALDH3B1 INTS6L TAF1D ZSWIM4 MTR SRPK2 RGPD8 LARP4B CCDC77 SCTR RANBP10 GBF1 INPP5J BRD10 RETSAT FBN1 CACNG6 LYST MAP3K7 LMBRD1 VPS39 PDE3A MAEA MCUB RUVBL2 PREX2 ARPC1B PLA2R1 TMA16 AFF1 KANSL1 IFNGR1 BRD3 NUP85 RBFOX1 FHIP2B KANSL3 CBARP AGTPBP1 SUN1 POLE3 SLC13A4 GCA TRPM1 PIK3R5 ZNF821 SLC2A6 CLDN16 SMG5 SLC25A14 NMD3 SLX1A TBC1D26 ERBIN PRSS36 SLC12A3 SMC5 SCD TPMT ANGEL1 BTRC HNRNPD VPS37A RORA IGF2R SELENOT ETFA NCOA2 RRH EEF1B2 DLGAP5 USO1 LRP6 CFAP43 PDGFRB GZMK POMT1 NLRP8 IDNK PASD1 ALAS2 SLC14A1 RETREG2 OGT ARFIP2 TKTL1 DMTF1 MYCL SYPL1 PPBP ECT2 VPS13C LYPD6B HCFC1 SIAH1 MALL MBTPS1 TIGD2 CHD6 ATG16L1 RASAL1 RNF213 PIP5K1A OR10G6 IL2RG CDIPT

Column: 1471-2164-14-478-S5.xlsx-Hs_Exon_S1_vs_HC_p5_average-FIR-symbol
Genes (129): SLC25A14 GCA MALL ZNF821 TESK2 TBC1D26 PREX2 PIK3R5 FBN1 DYNLL2 CCDC77 ERBIN BTRC AGTPBP1 CDIPT CBARP VPS37A BRD10 LARP4B IL2RG MAEA FHIP2B TMA16 ARPC1B RNF213 ALDH3B1 USO1 SYPL1 HAGH C1orf174 MYO15B GGA1 POLE3 IDNK SLC13A4 ATG16L1 TRAF3IP3 NMD3 NUP85 RETREG2 TAF1D MTR ATP2C2 SLX1A IFNGR1 CHD6 LMBRD1 SLC2A6 ZNF257 SRPK2 TRPM1 GPATCH2 KANSL3 CARD10 PPBP RETSAT RRH PLA2R1 TPMT ARFIP2 VPS39 RUSF1 SMC5 ATG2A NCOA2 IGF2R NLRP8 GBF1 MCUB PIP5K1A OGT LYPD6B RGPD8 HELQ SLC12A3 ZSWIM4 ECT2 GGNBP2 RHEB PTPRS ALAS2 TKTL1 GNPAT OR10G6 MAP3K7 HNRNPD LRP6 RANBP10 KANSL1 SMG5 RNF115 RUVBL2 SCTR GLRX3 PDGFRB DMTF1 CFAP43 RASAL1 ETFA ACACB PASD1 INTS6L HCFC1 PRSS36 AFF1 INPP5J MBTPS1 TIGD2 ANGEL1 DLGAP5 PDE3A POMT1 LYST GZMK CACNG6 SLC14A1 RBFOX1 CLDN16 PLCB1 MYCL RORA VPS13C EEF1B2 BRD3 NUBPL SIAH1 SUN1 SCD OGFOD3

Column: 1471-2164-14-478-S11.xlsx-Hs_Exon_S3_vs_S2_p5_average-FIR-Ensembl
Caption: 4% and 5.7%. Also, the fractions of retained introns were similar pre- and post-DBS (**11**)  Additional file 11: Table S11Alternatively spliced genes detected by robust isoform finding analysis (FIRMA) of the exon microarray data of the in-house advanced PD patients in the two post-DBS states (on and off electrical stimulation:ON-Stim and OFF-Stim)  Click here for file
Genes (47): KRT6B FGFR1 EFCAB8 HDAC8 DHX38 FECH MYH7B CEBPG GOLGA8J ZNF284 DYNC2H1 GSDMD ZFYVE16 HBB CNPPD1 MTFR2 SGSH THEMIS MACF1 NCSTN CRYL1 PLEKHG4B USP13 CXCR3 TMEM129 SELENOW PLBD2 CD244 OGFOD3 LRIG1 IL17RA TMEM63B INF2 SENP6 BAG1 DNHD1 RPIA CROCC2 MCF2L HTRA4 SERPINB6 PLEKHA4 PRICKLE1 EIF2A IPO13 POLR3A ZNF335

Column: 1471-2164-14-478-S11.xlsx-Hs_Exon_S3_vs_S2_p5_average-FIR-symbol
Genes (47): SGSH SERPINB6 USP13 CRYL1 TMEM63B OGFOD3 HDAC8 TMEM185A IPO13 ZNF335 DNHD1 MCF2L THEMIS POLR3A SELENOW FGFR1 TMEM129 CEBPG HBB NCSTN PLBD2 ZNF284 PRICKLE1 SENP6 CXCR3 LRIG1 PLEKHG4B MACF1 HTRA4 MYH7B GSDMD ZFYVE16 CD244 PLEKHA4 EFCAB8 DYNC2H1 MTFR2 FECH GOLGA8J EIF2A BAG1 RPIA IL17RA DHX38 INF2 CNPPD1 KRT6B

Column: 1471-2164-14-478-S8.xlsx-Hs_Exon_S2_vs_S1_p5_average-FIR-Ensembl
Caption: compared with the pre-DBS state detected 110 AS events in 106 transcripts (Additional file **8**)  Additional file 8: Table S8Alternatively spliced genes detected by FIRMA analysis of the exon microarray data of the in-house advanced PD patients cohort post-DBS as compared with pre-DBS (pre-treatment) state  Click here for file
Genes (92): WDR13 GRIK5 CAPN13 NCAPD3 AK9 PHF3 RAD23A FANCE DBN1 TMEM131 TJP3 KLF2 KDM3B TRAF2 NKX6-3 POLR3A POLE3 DIO2 REPS2 EVPL LARP4 DNAJC8 ACSF2 RNF10 HMGB1 TTLL4 SUCO OPRL1 CCDC93 FAM120B ENTREP3 TMTC4 TESK2 FKBPL IRAK1 SLC12A6 EPS8L3 KDM4B GNA12 DDX50 FBXL12 AGA SRGAP3 CSNK1E TMSB15B PATJ PLD2 RNF7 HSPA2 CARM1 EAF2 LAMC1 STK3 TEPSIN ZNF75A KIF14 NDUFB10 KDM5B ZFP69 DISP2 ZBTB9 COL1A2 NSMAF APPL1 PCBD2 RPIA CYBA ZNF483 C2CD2L STX7 YIF1A TARS1 ODAD3 NUP133 ATG9B ELMO3 BROX NARF RNF123 ERI2 SLC25A45 PTPN12 HROB XRN2 RTTN PLSCR3 PSME2 C8orf76 PI4KB UBQLN4 DLEC1 MED29

Column: 1471-2164-14-478-S8.xlsx-Hs_Exon_S2_vs_S1_p5_average-FIR-symbol
Genes (94): IKBKE HMGB1 PLSCR3 LAMC1 GRIK5 KLF2 SLC25A45 LARP4 ENTREP3 STX7 PTPN12 ELMO3 XRN2 RAD23A ACACA ZFP69 CYBA OPRL1 HROB TMTC4 ACSF2 HSPA2 ATG9B AGA NCAPD3 SRGAP3 IRAK1 DDX50 RNF10 ZNF483 WDR13 EPS8L3 FAM120B TARS1 SUCO SLC12A6 NDUFB10 ERI2 NARF STK3 C2CD2L CCDC93 PATJ BROX TMSB15B PSME2 TESK2 DNAJC8 DISP2 TTLL4 CAPN13 CARM1 FKBPL EAF2 ZNF75A DLEC1 APPL1 POLR3A FBXL12 RNF7 GNA12 CSNK1E UBQLN4 RNF123 NUP133 PHF3 TMEM131 NKX6-3 ODAD3 COL1A2 YIF1A PLD2 TJP3 TRAF2 FANCE KDM3B PCBD2 AK9 KDM4B KDM5B REPS2 RPIA TEPSIN PI4KB POLE3 MED29 ZBTB9 RTTN NSMAF DIO2 KIF14 DBN1 EVPL C8orf76

Column: 1471-2164-14-478-S1.xlsx-GSE18838_SI_detections-Ensembl
Caption: Exon level splicing-index (SI) analysis of the mixed published cohort interrogated 27,305 transcripts, yielded **1**  Additional file 1: Table S1Alternatively spliced genes detected by splicing-index exon level analysis of the independent mixed early-late PD patients and healthy control volunteers (HC) cohort  Click here for file
Genes (124): LRPPRC ITFG2 FCER2 CYP4A22 CSF2RB PIGU UROD SLC44A1 WDR81 PHF20 MYH9 ABCA7 CYP4F8 SEPTIN2 PNPO CA11 KLRG1 ULK3 COG1 SIMC1 MAN2C1 CD22 UQCRC1 FYN NCR3 STAT2 RPS2 TMEM161A TECPR2 UTY KDM6A FAM120B VPS11 KDM5C PLEKHA1 CES2 LRRC8A DICER1 WHAMM PCSK7 SHMT2 MOGS TXLNA RAD17 GMPR2 TNFRSF25 PPP3R1 ACSS1 ITGB2 RAB8A ARL17B KIF5B TAPBPL GNL3L IARS1 HS1BP3 BTNL8 ADGRE5 MYCBP2 COLGALT1 NLRC5 ARFGAP2 RPAIN HLA-DPB1 BRAT1 POLR1A SND1 BLTP1 KRT4 TMIGD2 UTP18 HECTD3 MRNIP ZNF776 ERMP1 GUSB BSDC1 SLC7A5 PTPA ARL1 KIFBP DROSHA EXOC1 RNF32 SLC41A1 ZNF451 PLK3 COX5B RREB1 RIOK1 PRPS1 ZC3H6 EP400 JKAMP SULT1A1 UBN1 IGSF8 LCP2 ERGIC2 LRBA CASP10 TMCO6 PARP14 ZC3H4 HEXA MTA1 CFP RPL10 RAB3GAP2 PPP2R1A SIRT3 NOC3L GCNT4 HERPUD1 EML5 TRIP11 PITHD1 WDR82 ZSWIM6 CNKSR2 DDB1 IP6K2 ACLY PSME4

Column: 1471-2164-14-478-S1.xlsx-GSE18838_SI_detections-symbol
Genes (124): SHMT2 WDR81 FAM120B STAT2 PTPA FYN GUSB SLC7A5 MAN2C1 BLTP1 MTA1 ARFGAP2 KDM5C GMPR2 HEXA ZC3H6 DROSHA ITGB2 RIOK1 NCR3 WDR82 ULK3 HECTD3 VPS11 BRAT1 CNKSR2 BSDC1 KDM6A COG1 COX5B ZNF451 PLK3 IGSF8 CSF2RB ITFG2 NOC3L WHAMM TMCO6 CASP10 ACSS1 UTP18 RREB1 RNF32 PHF20 RAB8A PLEKHA1 PPP3R1 MRNIP LRPPRC TXLNA SIMC1 ABCA7 ARL1 UTY UBN1 JKAMP CFP PNPO PSME4 TMIGD2 SULT1A1 NLRC5 EML5 FCER2 DICER1 CA11 ZC3H4 LCP2 PITHD1 HLA-DPB1 ERMP1 PPP2R1A TAPBPL ZNF776 COLGALT1 RPAIN CES2 IARS1 EXOC1 UROD ERGIC2 GNL3L RAB3GAP2 HERPUD1 SND1 PRPS1 RPS2 ARL17B EP400 DDB1 GCNT4 RAD17 CYP4A22 KLRG1 KIFBP IP6K2 UQCRC1 KIF5B PARP14 SLC41A1 PIGU ZSWIM6 LRRC8A CYP4F8 SLC44A1 CD22 ACLY SCNM1 HS1BP3 BTNL8 LRBA MYH9 TMEM161A MYCBP2 TECPR2 TRIP11 KRT4 CD8B2 TNFRSF25 MOGS SIRT3 POLR1A RPL10 PCSK7
